Source: Rummagene, which extracts columns of genes from supplementary tables. Genes are given as human symbols even where the study used another organism, and not in the table's order.

Genes (14): GAL3ST2, B3GALT2, FUT5, EXTL2, B3GALNT1, EXTL1, GALNT1, HS2ST1, EXTL3, NDST1, PIGA, B4GALNT1, FUT9, B4GALT2
Column: pone.0001232.s002.xls-UEA-I-SupplementalTable_2-UEA-I
Caption: to be positively or negatively correlated with plant lectin staining patterns is presented in **Table S2**  Lists of correlated genes with lectin staining: This is an Exel file consists of 14 worksheets. First sheet shows full list of genes spotted on the Glycan-focuesed microarray and their gene ID numbers. Following sheets are the lists of genes that exhibited stronger correlation with indicated lectin staining profiles. See “Materials and Methods” for the method applied for calculation.(0.40 MB XLS)  Click here for additional data file

Paper: PMC2077928
